Gene lists read by software from the paper's tables and supplementary files (Rummagene). Names were converted to human gene symbols, whatever the organism studied; row order is not kept.

Genes (5): APOE, APOH, CDHR2, GPX3, HRG
Column: biomolecules-12-01215.nxml--Gene_Name
Caption: direction between both formulations (Supplementary File S2). These proteins were selected for further analysis (**Table 1**)  Statistically significant de-regulated proteins between PRGF vs PRGF lyoGPX3CFAHHRGCDHR2APOHTAGL2APOEPCYOX

Paper: PMC9496081
